Paper: PMC7835013
Source: Rummagene, which extracts columns of genes from supplementary tables. Genes are given as human symbols even where the study used another organism, and not in the table's order.

Column: aging-13-202170-s003.doc-0-Gene
Caption: the high immune score group, 320 genes were down-regulated and 262 genes were up-regulated (**Supplementary Tables 2A**)
Genes (177): PRKCB IGLL5 SOWAHD GAPT CD3G GPR174 IL12RB1 TMEM150B TNF CD5 RTP4 PPBP IL27 APOC2 THEMIS ZBP1 CCL8 IKZF3 SIGLEC10 CCL14 CD3E LTB SIGLEC16 SIT1 SP140 FUT7 SIGLEC8 FCGR2B PLD4 CARD11 FCN1 LRRC25 SIGLEC1 TNFSF14 RGS18 CD300E SIGLEC14 KLRC1 CLEC4E IL10RA SLA2 CXCL11 HAMP PSTPIP1 MS4A4A IL10 PF4 CCL2 P2RY13 GPBAR1 TRPM2 CCR5 NEURL3 CYP2S1 NCF4 HK3 S100A8 PYHIN1 MS4A14 SASH3 CSF3R CD40LG RETN CXCR6 CCR2 TASL MAGEB2 EBI3 ICAM3 APOBEC3A VSIG4 P2RY6 HCST TNFSF13B LILRA5 ARHGAP9 GPR84 AGMO SIRPB2 LILRA2 FCAR TNFSF8 DCSTAMP LILRA6 CTLA4 RUFY4 TREML1 GNLY IDO1 CCL4 CD300LF LILRB4 GIMAP1 ZAP70 IFI30 SNX20 CD2 MS4A1 GIMAP5 SH2D1A LCK GPR65 CXCL9 GZMH RASGRP4 CD3D PIK3R5 XCL2 SLAMF8 LILRB5 CD69 CD8A GZMA LAG3 IGSF21 FGD2 LILRB1 TLR8 JAML ICOS NCF1 CXCR3 HS3ST4 ALOX5 PDE1B PCED1B CD79A CEACAM21 OSM LAIR2 ITGAM NTSR1 LST1 NKG7 SUCNR1 FPR1 ASCL2 NLRP3 SLAMF1 CXCL10 CD247 LILRB2 IKZF1 LILRA1 CCL4L1 SIGLEC7 SCIMP C1orf162 GZMK ITGAL FASLG LY86 BATF2 DENND1C TLR7 MYO1G CD48 ARL11 ANKRD22 LY6H CCL23 IL2RA ZNF683 SIGLEC12 P2RY10 SIRPG HLA-DQB2 S1PR4 SELL IL1B CD7 SIGLEC11 S100A9 FCGR1A TIGIT TMEM176A VENTX
